Gene lists read by software from the paper's tables and supplementary files (Rummagene). Names were converted to human gene symbols, whatever the organism studied; row order is not kept.

Genes (927): IFITM3, HCLS1, CYBA, PLAC8, RBM47, GNAS, RPL34, KLF7, S100A11, LTB, ZNF207, EPB41, SGK1, EFHD2, ZFP36, RASSF3, BLOC1S1, DAZAP2, PIAS1, TPM3, BST1, ARPC3, LAMP2, PROK2, CYB5R4, IDI1, LILRB2, FPR2, ETS2, AKNA, VIM, RPL28, CFLAR, SLC12A6, CHMP2A, SLC40A1, VPS8, HLA-A, GSTO1, PIK3AP1, SON, ARL6IP5, LRG1, HSD17B11, BNIP2, NFIL3, B2M, CSDE1, IFRD1, BAZ1A, PDLIM7, ARPC5, RNF149, MNDA, RGL4, PER1, VNN2, TLR1, BAZ2B, FNDC3B, LAMTOR4, SLC16A3, EEF1D, SH3GLB1, ARPC2, TLE3, RNASET2, TAOK3, PICALM, CKLF, RAD23B, TNIP1, RBMS1, PGLYRP1, ZFP36L1, FYB1, DICER1, LILRB3, GRN, BIN2, MXD1, MMP9, TNRC6B, KMT2E, HIPK3, ADAM10, SIGLEC10, HNRNPA2B1, SSH2, PLK3, SERINC1, CYBB, CARD16, CD63, RTN3, PLBD1, CSGALNACT2, CLEC4A, CYTH4, C5AR1, LY96, S100A8, RPS15A, SEMA4A, CD37, ANKRD44, PSAP, CSTB, RPL41, COX5B, CDC42, SH3KBP1, IL1R2, LYST, CSNK1D, NIN, LRRFIP1, ST3GAL2, KLF2, KDM6B, MT-CO3, DDX6, S100A6, MS4A6A, TIMP2, YWHAZ, TNFRSF1B, DNAJA1, RPS9, SLC15A4, SEPTIN7, ATG2A, CALM1, CCNI, SVIL, STAT5B, C3AR1, ACAP2, USP3, SERINC3, SYNE1, FAU, STK17B, FUS, EMP3, TLN1, LPGAT1, JAK3, BRI3, RAB27A, STEAP4, LPCAT2, ELF1, GSN, ST8SIA4, TET2, SYNE2, TMEM50A, SCAF11, JMJD1C, ANXA5, PRKAR1A, CSTA, TNFAIP2, RGS19, ABI1, CR1, ACTB, MT-ND3, CAP1, ACSL1, JPT1, SF1, SARAF, N4BP1, IL2RG, MORF4L1, SH3BGRL3, RPS24, NFE2, OAZ1, C6orf62, FCN1, VAPA, VNN1, CYTIP, DHRS7, NACA, NOP10, CAPZA2, PSMB9, RAB5C, LSP1, IL6R, ATP5ME, CTSS, FAR1, CLEC2B, CEBPB, CELF1, FCGR2A, PYCARD, SULT1B1, UBE2D1, ANP32A, TLE4, NPEPPS, TMEM59, WDR26, CBX3, IQGAP1, NFKBIA, LIMK2, CCPG1, STK10, IL17RA, PYGL, TAX1BP1, YY1, LCP1, SLC43A2, FAM107B, JDP2, HNRNPK, PTAFR, BTG2, TRIB1, UQCRB, S100A4, PAG1, SLCO3A1, UBC, VASP, PTP4A2, SDCBP, H2BC21, EIF4G2, MT-ATP8, FLOT2, F5, PIM3, IL1RN, GNG2, TXN, ANXA1, SRP14, ATP6V0D1, CYLD, FNIP1, RHOA, OAZ2, GRB2, CCNDBP1, RPS6KA3, RHOG, RBM39, PTPN12, LIMD2, PRMT2IP, TMSB10, OSBPL8, YIPF4, TUT7, IFNGR1, RNF24, IKZF1, SERPINA1, WAS, RPLP1, NCF1, SNX10, NRBF2, OSTF1, MBP, GRINA, CREBRF, SRSF5, CTSC, NIPBL, IL18R1, MYL12B, CXCR4, CD93, PPP1R12A, UBN1, MYADM, LITAF, PSME1, MIDN, MKNK2, RAB31, RPS6KA1, HYCC2, BCL2A1, ADAR, ATG3, SEC14L1, SPAG9, ABTB1, CASP4, ANPEP, FTL, CELF2, PLSCR1, CLEC4E, BCLAF1, HLA-E, MAP1LC3B, ITGAM, BRD4, TXNIP, CST7, MAP3K1, ZEB2, ERBIN, TGOLN2, TMOD3, IVNS1ABP, REL, ADGRE5, PTPN6, TACC1, OTUD1, ASAP1, IRAG2, IFNGR2, RPS27A, ORAI2, ELOB, MYH9, DDX5, AGFG1, MKNK1, MACF1, FPR1, RXRA, CDC42SE2, ANXA11, SORL1, CREB5, PPT1, ASAH1, TMX4, XPO6, CIRSR, ARRB2, SNX18, MARCKS, R3HDM4, CORO1A, RPL39, CD46, PRDX5, FRAT2, IER2, SPI1, ECE1, GPCPD1, ATP6V0E1, UPP1, MGAM, IL1RAP, TUBA1A, N4BP2L2, CXCR1, HIF1A, PFN1, CD44, SEC62, GK, IGSF6, CDA, RNF213, EEF1A1, LGALS1, STX3, ZNF148, TIMP1, LAPTM4A, LILRA2, NMI, NR3C1, LCN2, IRF1, FOS, GNAI2, ATP2A3, EVI2A, MEF2A, CYRIB, MT-CO2, CSF3R, AOAH, CLEC7A, TPM4, CAMK1D, LBR, IDS, GPSM3, GLIPR2, MACROH2A1, MT-ND1, KCNJ15, YWHAB, UBL5, GABARAP, TGFB1, FBXL5, SELPLG, FOSB, MT-ND2, PPP2R5C, TOB1, KAT6A, FKBP5, PLAUR, SP100, KMT2C, VMP1, S100A12, CD53, SRRM2, USP10, ARHGAP26, BTG1, SOCS3, PADI4, SHKBP1, PJA2, ROCK1, ZBTB7A, PHF20L1, GCA, RALB, TBXAS1, MAPK1, HLA-B, NUP214, PRKCB, LYZ, TUBA4A, FCGR3B, WDFY3, RGS2, CLIP1, RNF145, ACTG1, PPP3CA, CD14, ADAM8, ATP6V0B, LAPTM5, USP15, PLEK, GABARAPL2, DGAT2, RAB11FIP1, PELI1, YPEL3, LASP1, RPL11, MPP1, DDX3X, PGK1, PGS1, TAOK1, PNISR, TNFSF10, GLIPR1, SKAP2, HSPA1A, ACTR2, MYL12A, CXCL16, NCF2, HRH2, TREM1, XIAP, COX6B1, GNG5, UBE2J1, CDC42SE1, CAPG, GYG1, PTPRJ, CHD1, RESF1, FCER1G, SLA, PCBP2, CHD4, TRIM8, FGL2, TMEM154, MARCHF7, CAPZB, RPS16, CTSD, SIRPA, NUMB, ZNF292, NDUFA1, JAML, S100A9, AKAP13, FOSL2, FAM53C, TKT, CLIC1, ZNF281, CD177, SPOPL, CDKN2D, IFI16, CCNL1, LTA4H, IRF2BP2, RNF10, UBALD2, RAF1, TMBIM4, MYL6, CSRNP1, QKI, EGLN1, COTL1, PTGS2, YPEL5, SHISA5, VAMP2, RICTOR, TAGLN2, LILRA6, DYSF, IRS2, DDX60L, ADD3, PGD, INPP5D, POMP, ADAM17, TLR4, SF3B1, EP300, LYN, DOCK5, RAB10, IFNAR1, METTL9, EXOC6, LRP10, PRRC2C, ENO1, RBP7, ATP6V1B2, ADM, MCL1, UBE2R2, TLR8, IQSEC1, RAB8B, MT-ATP6, MSRB1, AGTPBP1, MED13L, TAF7, OGA, MBOAT7, RGS18, ATP6V1G1, SERPINB1, FCAR, TCF25, EHD1, HLA-C, EVI2B, TALDO1, P2RY13, MSN, CAB39, FMNL1, RETN, LAMTOR1, APLP2, BCL6, SLC2A3, RAB7A, MT-CYB, NDUFB1, NCOA4, ARHGAP30, HPSE, CYP4F3, FFAR2, DENND3, RFLNB, H2AC6, MAP4K4, USP32, ANKRD13A, SMCHD1, NIBAN1, FNBP1, CCR1, APBB1IP, CMTM2, MIER1, KLF6, TANK, TNFAIP3, GNAI3, AQP9, PTPRE, CD55, TYMP, MAP2K3, PHF21A, DEFA3, IGF2R, HNRNPU, BOD1L1, GTF2I, JUND, DOK3, GABARAPL1, NFKB1, PCBP1, TMA7, NEDD8, UBE2D3, RAP1A, RASSF5, CPEB4, MCTP2, S1PR4, CAT, KREMEN1, JUN, FAM120A, PFKFB3, FKBP1A, NABP1, APOBEC3A, ITGAX, MME, MOB1A, PLP2, MMP25, CLEC4D, ALPL, WNK1, EIF5, PIK3CD, IFITM1, RSRP1, PTPRC, SH3BGRL, GBP2, PADI2, LCP2, H3-3B, ICAM3, RAD21, IL4R, STK4, PECAM1, ENTPD1, LAMTOR5, GNB1, CYSTM1, GAPDH, ATRX, TMBIM6, NAMPT, RNF13, ZYX, BACH1, ARID1A, SYK, RPL21, CKAP4, SAMSN1, TSEN34, ATP5MJ, CERT1, ZDHHC19, CSF2RB, CXCL8, NAIP, CD164, PAK2, PLCG2, MSL1, CMIP, BNIP3L, UBE2B, APOBR, MTPN, RAP1B, PPP1R15A, MAPK14, SOD2, GLUL, NCOA1, TSC22D3, MT-ND4L, ACOX1, CXCR2, TNFRSF1A, MYD88, RPS11, STAT3, SRPK1, MBNL1, ARPC4, FKBP8, RSRC2, XRN2, MEGF9, CPPED1, GAS7, TPST2, LRRC25, B4GALT5, BASP1, RPS29, ARHGAP9, EMB, CAST, KRAS, SNX3, HBB, IER3, TLR2, SLC25A37, FGR, HSP90AA1, CPQ, MSL3, C1orf162, KANSL1, JAK1, RPS27, ATP11B, SLC11A1, SLC6A6, NFE2L2, MT-ND5, DUSP1, GLRX, PHC2, SHOC2, RABAC1, HNRNPA3, PPP4R2, VSIR, SLC38A2, DOCK8, PLXNC1, SERF2, CDC42EP3, LST1, ARG1, HCK, PCNX1, ACTR3, CD82, PPP1R18, LACTB, TAPBP, PTEN, KIF1B, TNFSF13B, PAPOLA, ITM2B, RBPJ, RIPOR2, ARLN, ACSL4, RPS14, ARHGDIB, THEMIS2, IRAK3, TMSB4X, HSBP1, FTH1, RASSF2, MYO9B, SELL, ANKRD12, CFL1, PABPC1, ABHD5, RC3H1, LAMP1, SRGN, SAT1, ADGRG3, MT-ND4, RTN4, GLT1D1, CSK, ARF1, ACTN1, ARID4B, ANXA3, MOB3A, ZDHHC20, RPL27, CTBS, S100P, ERGIC1, LRRK2, RPS28, SYF2, AGTRAP, CNBP, SNAP23, CTNNB1, RHOB, PFDN5, RPL36AL, CSNK1A1, MYO1F, MT-CO1, AIF1, HMGB1, UQCR11, PRR13, ATP5MG, RYBP, ZNF106, PTK2B, RPL30, RAC2, RHOQ, SNRK, PXN, SIRPB1, FOXO3, ARPC1B, SOS2, PLIN3, WIPF1, CNPY3, CMTM6, PPP1CB, NCKAP1L, ADGRE2, FCGR1A, SUB1, SUMO2, STOM, STAG2, ARHGDIA, NCF4, PREX1, SMAP2, GRK2, AGO4, ZFP36L2, CAPZA1, MAP3K2, EIF1, JUNB, GNAQ, SLK, SP110, RAC1, DSC2, HAPSTR1, MX2, CALM3, RB1CC1, WSB1, ZDHHC18, PAK1, ITGB2, CALM2, HNRNPC, MCEMP1, CEBPD, PNRC1, CPD, RNF130, PHACTR1, TSPO, CNN2, ATP6V1A, FLOT1, LILRA5, HMGB2, LDHA, RALBP1, UBA52, ALOX5, RIOK3, SNX6, IFITM2, RPL37, CD48, TPT1, DDX17, NFKBIZ, CCND3, ABHD2, PSMB3, ALOX5AP, H2AZ1, NFAM1, FERMT3, STXBP2, SERP1, CAMKK2, PTBP3, GNB2, H3-3A, TYROBP, ATP5F1E, RBM25, OGFRL1, VOPP1, G0S2, WAC, GMFG, EHBP1L1, QPCT
Column: EMS152526-supplement-Supplementary_Tables.xlsx-Table_S32-Unnamed_32
Caption: of PB or BM samples from control subjects and age-matched individuals undergoing G-CSF treatment (**Supplementary Tables 1-6**)

Genes (639): STAT3, CCPG1, PPP1CB, CFD, CERT1, IL6R, SSH2, EIF1, GK, TYROBP, ARHGEF40, RAB11FIP1, MT-CO3, SON, RAF1, SRSF5, C6orf62, BACH1, PLAC8, LSP1, CYTH4, ARPC3, BAZ1A, XIAP, PTGS2, TLR6, LAMP2, LAMTOR4, CR1, RPS6KA3, TLE3, RNF24, NIN, ZEB2, KIF1B, GPCPD1, SP100, ANKRD12, FAM133B, RHOG, UBE2R2, FGD3, NADK, TNFRSF1B, CPPED1, CYRIB, SRRM2, GBP2, NIPBL, MT-ATP6, SP110, PLK3, PRRC2C, RESF1, SCAF11, SLCO3A1, BAZ2B, CAPZA2, CD44, VNN2, EPB41, IGF1R, CD55, TSEN34, KLF7, RPS6KA1, SPAG9, PHC2, LIMK2, ACSL1, MT-ATP8, WDR26, LPGAT1, YWHAZ, NAIP, CXCL8, FOS, USP32, SLC43A2, YIPF4, HNRNPA2B1, PARP8, ACTN1, RAC2, DDX21, HCLS1, FAR1, MXD1, MT-ND4, KLF2, HNRNPA3, UBE2D3, CYBA, ARID4B, ATP2A3, ASAH1, ST8SIA4, NCOA4, TAPBP, CYLD, SH3GLB1, ARHGDIA, PAG1, FAU, LPAR2, MT-CO1, FCGR3B, S100P, NIBAN1, RNASET2, RC3H1, EEF1D, ANXA11, RAB27A, RSRP1, MT-CO2, ASAP1, MME, ZFYVE16, PPP2R5C, IRF1, SDCBP, PHF20L1, TRIB1, MED13L, HMGB1, SLC2A3, S100A9, SNRK, MYO1F, APOBEC3A, RBPJ, MACF1, TUBA1A, NUMB, XPO6, CKLF, P2RY13, FAM53C, TNFAIP2, H2AC6, G0S2, TUT7, SYNE2, PRKCB, IVNS1ABP, FNDC3B, JAK3, H3-3B, HLA-E, ARL6IP5, RPL30, YPEL3, MSRB1, RTN3, PLAUR, EP300, NABP1, CTSC, SHKBP1, WAC, GTF2I, NFKBIA, NAMPT, MSL1, ARPC4, NRBF2, ADAM10, RGS2, NFKBID, DDX3X, STK10, ATG16L2, CDKN2D, EHD1, LITAF, PTK2B, HNRNPC, PICALM, CSRNP1, REL, MSN, RASSF5, CPQ, CASP4, CSF2RB, IGF2R, CSF3R, LILRB3, IL2RG, RAP1A, IDS, MAPK1, RYBP, STX3, EFHD2, PPP1R12A, CCNL1, IRS2, H2BC21, CEBPB, CREBRF, PDLIM7, HYCC2, PTBP3, IFITM3, FCER1G, RAP1B, RASSF3, PKN2, S100A8, MYL12A, PELI1, MT-CYB, IQGAP1, B2M, PRR13, ATP11B, PTP4A2, LCN2, LYST, JUNB, MT-ND5, YWHAB, RABGEF1, ERBIN, DDX5, ACTR3, MBOAT7, RSRC2, JAML, SRGN, RHOB, LYN, LRRK2, BCL2A1, CAST, PPP1R15A, ARHGAP26, CPD, WAS, IL13RA1, CHD2, TXNIP, MT-ND4L, LAPTM5, ZNF207, BASP1, NFKB2, LST1, WDFY3, MYADM, RAC1, RPL39, GRB2, RTN4, VAPA, BTG1, RXRA, MOB1A, MNDA, CELF1, CCNI, PJA2, LACTB, RGS18, MAP3K1, KMT2E, GMFG, MAP4K4, IL1RAP, TAGLN2, CMTM6, SORL1, PFKFB3, ITM2B, LCP2, TMBIM6, RNF149, AKAP13, AQP9, PTPN6, TPT1, PTPRC, BOD1L1, LRP10, LBR, JAK1, FKBP1A, ARPC5, FCGR2A, MBP, TACC1, MKNK1, RNF13, DUSP1, CXCR4, CAMK1D, MT-ND1, RNF213, HLA-C, ARHGAP30, ALOX5AP, ARHGDIB, ITGAX, CNPY3, ATP13A3, SKAP2, CD46, TALDO1, PECAM1, CPEB4, FKBP5, ITGB2, PHF21A, HRH2, CREB5, BCLAF1, KLF6, GNAQ, PLXNC1, WIPF1, QKI, DENND3, FTL, SLC11A1, SMCHD1, RICTOR, SAMSN1, FGR, HNRNPK, INPP5D, STAT5B, VSIR, IL1R2, ICAM3, GPSM3, BCL6, MYL6, HBB, NFE2L2, NCKAP1L, GNB2, CALM1, ADAR, HNRNPU, SLC16A3, FUS, GNAI2, FGL2, FPR1, ANKRD44, RPL41, EVI2B, OGA, MEGF9, APOBR, ZFP36L1, CDC42SE2, PNRC1, LYZ, LASP1, TANK, KAT6A, PIK3CD, DOK3, MYH9, FOXO3, VAMP2, SMAP2, ZNF106, TPM4, ZFP36, S100A6, APBB1IP, LILRA5, TYMP, CFLAR, ATP6V0D1, SERF2, CIRSR, GNAI3, USP15, DOCK5, OGFRL1, MAP2K3, DDX6, RBM25, ATP6V0B, PRKAR1A, SF3B1, HAPSTR1, CALM2, ARRB2, UBE2D1, TLN1, RBM5, MCL1, COTL1, TAOK3, FRAT2, CAPZB, BRI3, CDC42SE1, TNFRSF1A, ICAM1, KANSL1, RASSF2, EGR1, AGFG1, SLC25A37, BTG2, YME1L1, ADGRE5, PGK1, HNRNPL, VASP, IRAK3, ARPC1B, OAZ2, CCNDBP1, CFL1, ABHD5, FMNL1, LRG1, FYB1, RIOK3, CHD4, CTNNB1, AIF1, CD93, GCA, LRRFIP1, MX2, PHACTR1, RIPOR2, SUB1, SIGLEC10, TLR1, FLOT2, SELL, GAS7, STEAP4, FTH1, ACTR2, ACTG1, PLCG2, ROCK1, ALPL, UBE2B, SPI1, STXBP2, SAT1, C5AR1, CYP4F3, ADAM17, DDX17, VMP1, OAZ1, CSNK1D, SYNE1, CDC42EP3, SGK1, CKAP4, FCAR, ACTB, MAP3K2, ERGIC1, ANKRD13A, KDM6B, IL17RA, CYSTM1, IGSF6, BNIP2, CDC42, PIK3AP1, MYO9B, SEC14L1, TET2, CLEC7A, ANP32A, YPEL5, RPL28, ELF2, SLC12A6, NCF1, SERPINA1, LCP1, IL4R, STK17B, IFITM2, CXCL1, TMSB4X, RBM39, FPR2, CXCR1, ALOX5, VPS8, OSBPL8, TNFRSF10C, PCNX1, ABTB1, EHBP1L1, FBXL5, SERPINB1, TKT, ZDHHC18, IRAG2, TNFAIP3, TMEM154, SOD2, PABPC1, ZFP36L2, FNIP1, ADGRE2, HLA-B, SLC38A2, CMTM2, CTBS, RAB31, DAZAP2, HIF1A, MIDN, FFAR2, CD63, WSB1, SF1, AKNA, UBE2J1, MBNL1, SLA, NFKBIZ, HLA-A, PYGL, ATP5F1E, CTSS, SH3BGRL3, RHOA, NCF4, CXCR2, S100A4, ADAM8, PIAS1, PXN, SLC6A6, MOB3A, DICER1, TNRC6B, HCK, UBN1, NCOA1, WNK1, STK4, SELPLG, PCBP1, PREX1, PLEK, PGGHG, CAMKK2, USP10, MCTP2, RPS9, MT-ND3, ACAP2, IER2, CAP1, ZNF292, TGOLN2, ENTPD1, IFRD1, TLR2, RNF130, NFE2, PTPRE, RB1CC1, MT-ND2, SNX10, PSAP, FOSB, PTEN, CAPZA1, PPP1R18, TREM1, PNISR, HSP90AA1, CD53, RPS6KA5, CCR1, DNAJA1, TSPO, PAK2, RHOQ, UBC, AGTPBP1, TSC22D3, PCBP2, CELF2, PFN1, JMJD1C, SPOPL, TPM3, EIF5, R3HDM4, CHD1, S100A12, ARPC2, MARCKS, KMT2C, SEMA4D, S100A11, N4BP2L2, LTB, ARHGAP9, CD82, NUFIP2, CCDC88B, TLE4, CORO1A, CEBPD, MYL12B, PROK2, MMP25, PTAFR, DOCK8, MAPK14, RBMS1, TMA7, RBM47, JUND, H3-3A, NCF2, UBA52, MAP1LC3B, GLUL, CNN2, VIM, GAPDH, NR3C1, MTPN
Column: EMS152526-supplement-Supplementary_Tables.xlsx-Table_S32-Unnamed_40
Caption: of PB or BM samples from control subjects and age-matched individuals undergoing G-CSF treatment (**Supplementary Tables 1-6**)

Genes (966): PRR13, RPL17, ABI1, SERBP1, CAST, PABPC1, RPS8, CST7, CHIT1, IRS2, RPS17, RPS10, CPNE3, RFWD3, MYL12B, KHDRBS1, SLC38A2, S100A9, IRAK3, CGGBP1, PPP1CA, HNRNPA2B1, RSBN1, EIF3A, ATP6AP2, NDUFA13, SRSF7, SUMO3, TMX1, EIF3L, RIF1, PSMB1, ATP5MF, RPLP2, EMB, EIF4B, TPP1, ACTB, H1-0, TESC, LYPLA1, ASPH, CYRIB, ARRB2, LCOR, SNRPB, HNRNPK, COX6B1, ADD3, CD302, CD47, ELF2, SORT1, BUB3, XRN1, ERO1A, LITAF, RTN3, ITGB3BP, PTP4A2, PAXBP1, ZFP36L2, SMC1A, CCDC88B, RPL39, PPIA, HBB, SUB1, SEC11A, JDP2, SRRM2, ANP32A, RNASE2, YBX1, GPSM3, H4C3, MZT2B, SPN, NPM1, DAZAP2, TBL1XR1, DUT, MBOAT2, PSMA4, YWHAQ, CEACAM3, RPL13, MT-CO1, IKZF1, TSPO, VASP, WNK1, BIN2, RSRP1, LAPTM5, SPCS2, HMGB1, S100A12, CCNDBP1, TFDP1, RPA3, LDHA, FBXO9, FUT4, GSN, YWHAH, FOXN2, RPL32, FXR1, MAD2L1, HNRNPC, ATP5MG, MMADHC, RPS14, SERF2, LIMS1, MED13L, RAB32, LRRFIP1, COX20, RPL7A, SLPI, SLC25A3, CIRBP, MGAT4A, H1-3, SEC61G, PGLYRP1, TSC22D3, CKS2, YY1, RPL18A, RPS16, MYL6, NSD3, FAM107B, RPS2, COX7A2L, BZW1, NSUN5, DBNL, TAF7, ATP5ME, PLSCR1, CTSD, DEFA3, RAB31, MT-ND3, HSP90AA1, EZR, UBE2C, GADD45A, HMGB2, NDUFS5, HP1BP3, SQOR, H1-10, TMA7, IVNS1ABP, ELOC, LSM5, UGP2, EWSR1, GSTO1, RPS19, GABARAPL2, ELANE, SCP2, RPL35A, MCEMP1, SERPINA1, SIVA1, RPS29, MRPL57, GPI, AP2S1, CSNK2B, HM13, ANXA11, MT-CYB, GTF2I, SSR4, CSF3R, HNRNPM, ANXA3, LNPEP, LASP1, RPL21, CEACAM1, CDC42, HMGN2, H2AZ2, FYB1, NIPBL, ARF1, MYH9, APMAP, NCKAP1L, SLC36A4, VCL, STT3B, CTNNB1, SCAND1, ATP8B4, CNN2, RPS4X, RFLNB, TNRC6B, LAMTOR4, EDF1, PLAC8, ARL6IP1, ACTR2, YPEL5, RPS20, TECR, PLCG2, RBM25, LYZ, PRKCB, FBXO5, INHBA, RPS7, NDUFS6, TYMS, RPL11, TMEM59, TXN, HP, AURKB, CXCR4, MYL12A, CLEC12A, ATP5PO, CD164, KBTBD7, RBBP4, RPL19, RPLP1, CFL1, MARCKS, OTULINL, TMEM258, TRIR, ELOVL5, GDI2, MRPL51, NUDT1, CSDE1, DCP2, RPS9, JAK1, CEP78, ATOX1, TOMM7, RPS25, RPL4, PTTG1, ATP5MC3, PSTPIP2, TOR1AIP1, SERPINB10, MPO, MT-ND5, CAT, BLOC1S1, SLC75A1, SVIP, NSD2, ACTN4, GABARAP, HLA-A, RGCC, BRK1, PCNA, RBM17, RAD21, CANX, BTG1, SLA, RPS3, TKT, SORL1, STMN1, CLK1, NUCLEOLIN, MT-ND4, TRA2B, SLC44A1, ARHGDIB, MT-ATP8, ITGB2, CRTAP, IRF1, ENTPD1, COMMD6, RAP1B, AGTRAP, LSM8, C11orf58, RPL30, SUCO, LBR, COX5A, HNRNPD, GBA1, H1-5, SEC62, CEACAM8, TUBA1C, TRAPPC1, ARF6, VPS35, CAPG, COX17, IER3, FOS, SRP14, SAP18, DCTN3, RNPS1, SRSF9, MTF2, NONO, PSMA7, ARL6IP5, SH3BGRL, RPS18, JTB, RPL18, SKA2, SUMO2, MT-ND2, RACK1, RPL28, CXCL8, RPN2, UQCR11, SUZ12, UBE2D3, TSTD1, H3-3B, HIPK2, BASP1, RPS15A, MBD4, RPS23, EID1, ADGRE5, RAB13, PSMA2, RBX1, NKG7, BPI, PKM, TMBIM4, CELF2, MTPN, GNAI2, SRRM1, RPL26, CCDC85B, COX5B, UQCRFS1, MAPK14, ARPP19, POLE4, FLOT2, RPL41, SLTM, PCBP1, CITED4, IDH2, SYPL1, CAPZB, JPT1, NDUFA3, APPL1, PPDPF, YME1L1, RIOK3, PIAS1, EEF1D, RAN, PKMYT1, CCND3, MKI67, TUBA1B, SNX3, ARID1B, PGD, FCN1, NDUFB2, ATP6V0E1, TUBA4A, RAP1A, LSM3, ATP6V0B, RPS24, ATP5PD, EVI2B, RPL23A, UBE2S, PPIG, ENY2, AAK1, TCN1, LTF, ATP2A3, MIER1, CD93, ALDH3B1, VPS28, MBNL1, H1-4, RAC1, STOM, ENO1, FAU, RBM14, RPS15, PCBP2, BIRC5, TRIP12, DDX6, DYNLL1, DDX3X, MICOS10, POLR2L, BST1, PTMA, RBM39, RCOR1, TOP2A, HINT1, KIF11, KLF6, RPL36A, RBPJ, GLRX, PPP2R5C, EIF1AX, HNRNPAB, RNASEH2C, EFHD2, HCST, CEBPD, NDUFB1, NDUFB10, NDUFC2, RPS13, TSPAN2, PRRC2C, NDUFA2, TRA2A, NCF1, PLP2, WSB1, MAP2K3, PFDN5, TMEM106C, BTF3, NEDD8, PAK2, RPS12, RPS27A, ARPC5, RPL23, PNN, TSN, H1-2, GCA, CYP4F3, PABPC4, RPL5, HIF1A, ARHGDIA, RRM1, RPS11, PNISR, ERP29, GMFG, FTL, CHD2, EDEM1, PYCARD, COX7C, FES, TMED2, NAP1L1, CNPY3, LAMP1, RPL27, CITED2, HSD17B12, S100A8, FOLR3, ACAP2, ANP32E, BCLAF1, AZU1, EDEM3, H3-3A, NAA38, TMSB10, TIAL1, LPGAT1, RPS27, RPL29, RBMS1, ABHD5, GNAS, VAMP8, SYK, FAR1, SRGN, PSMB3, ARHGAP24, RPL37A, ANAPC11, PDXK, SRSF11, FXYD5, GNG5, EEF1A1, SERPINB1, NDUFB9, RANBP1, CYBB, LAMP2, PTK2B, RBMX, RPL6, HNRNPU, MT-CO2, SMC2, NUSAP1, RPN1, COX6A1, PSAP, HLA-E, ATP6V1G1, RGL4, MZT2A, ANP32B, ATP5PB, ANXA1, NKTR, COX7B, TRMT112, HLA-B, TMSB4X, RPL22, VMA21, B4GALT5, ADSS2, LGALS3, HNRNPH1, PCLAF, MSRB1, NTNG2, CBX3, CDA, NFATC2IP, SERINC3, KNL1, EIF1B, APAF1, NSA2, VPS29, SPTLC2, PPP1CB, CEP350, CDCA7L, NUCB2, S100A6, CDC50A, WAC, CEBPE, BNIP2, TENT5A, MCL1, SCAF11, UQCR10, PSMA1, SON, CCNI, SRSF2, SKAP2, HDGF, STXBP2, EMP3, CRISP3, LCP1, CKS1B, CEACAM6, ATP5MC2, TPT1, RPS6, SERP1, SH3BGRL3, PIM1, DUSP6, UQCRQ, FOSB, LAIR1, UBB, NACA, PRKDC, CALM3, MACROH2A1, HNRNPA1, KIF5B, C21orf58, ARGLU1, SEC63, RBM3, KLF2, NDUFA1, DEFA1B, RPL27A, SLC2A3, DUSP1, CERT1, HNRNPA3, IRF2BP2, RAB27A, WTAP, PTBP3, GLIPR2, MAPK1, MT-ATP6, RRM2, SPTBN1, ACTR3, RPL15, CENPF, PSTPIP1, SFXN1, RAB11FIP1, EIF3E, MT-ND4L, CD46, SNRPF, DEFA1, VIM, CTSS, ATP5F1D, H2AC20, SRSF4, NDUFB7, MMS22L, HMGN1, MTDH, RPL7, ARPC1B, EIF1, ROCK1, ACTG1, CYBA, SFPQ, PIP4P2, ACTN1, MT-CO3, DENND3, LST1, BRI3, ARPC2, TAGLN2, KLF13, FLNA, KLF7, ITM2B, TXNIP, ALOX5AP, MT-ND1, PTBP1, PPP1R12A, GAPDH, NUCKS1, PPP4C, CD63, ANAPC16, MIS18BP1, EZH2, METTL9, VRK1, TUBB4B, FAM111A, MGST1, SRSF3, PRDX5, SRSF5, COTL1, PET100, SURF4, LYST, COXFA4, SEM1, PAK1, COX7A2, RNASE3, HNRNPR, WDR1, RPL13A, SYNE1, OAZ1, N4BP2L2, CFP, BAZ1A, NCF4, CAPZA1, MS4A3, TALDO1, NAMPT, PLEKHA2, YWHAZ, B2M, RPL36AL, PAPSS1, TNFAIP8, RAC2, USP1, TMEM219, UXT, RPL31, WDR83OS, ASAP1, COX4I1, ORAI2, XRCC6, PHIP, IER2, HNRNPF, ITGAM, IFITM2, AP1S2, GYG1, CHCHD2, NUDT21, ROMO1, EIF3K, RPL35, ATAD2, ID2, GAS7, PRDM2, HIPK1, GSTP1, ATP5F1E, FUBP1, RPS26, H2AZ1, SEPTIN7, TMBIM6, CLTA, CKAP4, CD59, RGS19, SRSF10, RPS28, RPL14, P4HB, CSTA, UQCRB, RBM8A, UBA52, ZCCHC8, PRKAR1A, RPS21, ATF7IP, ARG1, TBCA, PTPN7, TYROBP, JUND, MNDA, ARPC3, TGOLN2, OST4, PTPRC, LCN2, SLC25A24, FAR2, CD24, MYO1F, LTA4H, MSN, DEK, UGCG, FOXP1, CORO1A, UBE2I, TPX2, CAMP, ABCA13, AIF1, GNB4, TFF3, RPSA, SKP1, CARHSP1, ANXA6, PPP1R18, RPL3, CCNA2, KPNA2, DDT, NDUFA11, SEC61B, SNRPD3, RTN4, RPL24, ZFAND5, NDUFB11, MID1IP1, HSBP1, EIF4EBP2, RPS27L, SREK1IP1, RPL10, UQCRH, SET, ATP5IF1, RPLP0, PFN1, RPL8, EIF2S2, TUBB, CKLF, IQGAP1, TMPO, NASP, CALM1, SREK1, RHOA, PPP1CC, FUS, ARL6IP4, NAPRT, MMP8, UBE2J1, CFLAR, CHI3L1, GRK2, CMTM6, PRAM1, RPL12, VAMP2, ARFGEF1, HSP90B1, CKAP2, PDE4D, RPL10A, SPCS3, NDUFC1, LENG8, YWHAB, SH3KBP1, CAP1, MPHOSPH9, GRN, BBLN, EIF4G2, RHOG, PRPF38B, EIF5, CSGALNACT2, PGK1, GNB1, NCAPD2, SF3B1, UBL5, ILF2, SPINT2, PYGL, SNRPG, APP, SF1, ATF4, ANXA4, EML4, ICAM3, EEF1B2, S100A4, CDKN2D, COX6C, DDX17, DDX5, SPI1, PDZD8, AP3S1, M6PR, FTH1, COPS9, CLIC1, RSRC2, NR4A2, TPM3, PUM1, RPS5, CALM2, HNRNPH3, SMC4, PTPN6, LPCAT2, ADISSP, CDK1, RPL9, TPI1, DHFR, CCNL1, RPL38, TMEM123, LSM7, HLA-C, ATP5MJ, DLGAP5, LAMTOR1, RPL37, RPL34, ARPC4, ATP5MK, PAG1, ELOB, GGNBP2, MORF4L1, RPL36, GNB2, SAT1, RPS3A, PAPOLA, LUC7L3, LNPK, HSD17B11, ZNF207, EEF2, FCER1G, SLC71A2, ANKRD28, HNRNPDL, XRCC5, SRP9, SLC25A5, BARD1, ANXA5, RETN, IL17RA, FMNL1, ATP5PF, HBA2, VSTM1, FKBP1A, UBE2L3, SMC3, GNAQ, PGAM1, S100P, C6orf62, COX8A, DEFA4, CYSTM1, S100A11, CENPL, UBC, STMP1
Column: EMS152526-supplement-Supplementary_Tables.xlsx-Table_S33-Unnamed_8
Caption: of PB or BM samples from control subjects and age-matched individuals undergoing G-CSF treatment (**Supplementary Tables 1-6**)

Genes (767): RAB10, PRKCB, EIF4EBP2, MT-CO3, BTF3, MT-ND4, PCBP1, NTNG2, SFXN1, NDUFS5, TXN, RAC1, ZYX, PTBP3, EVI2B, ARRB2, RPL15, CD55, PHF20L1, IRF2BP2, NDUFA13, GNAI2, PFDN5, ATF7IP, EIF1, ARPC2, GUK1, NDUFA3, HNRNPA1, MAP2K3, RACK1, ATP5ME, SLC2A3, GPSM3, EIF3L, TSPAN2, MT-CO1, LYZ, PRPF38B, COX8A, ATP5PD, CYSTM1, CBX3, DEFA3, ENTPD1, BLOC1S1, VASP, ATP5IF1, IKZF1, COXFA4, IFT20, GRN, RPL30, BRI3, UQCRB, PTP4A2, MAP1LC3B, RPL9, CXCL8, CEACAM1, LITAF, JDP2, RPS7, RPL14, EP300, FOXP1, RPS28, TUBA4A, TM9SF2, ACTR3, LRRFIP1, DDT, CTSD, ALOX5, PPP2R5A, RPS27L, SERINC3, RPL3, APMAP, BCL2A1, ASPH, RPL37, IL17RA, ELOB, NDUFB1, EIF1AX, RPL4, TSPO, ATF4, ROMO1, RCOR1, AAK1, MT-ND2, GSTP1, RPL31, NCKAP1L, LSP1, TCN1, ARPC3, TOMM7, H2AZ1, MBNL1, UBL5, CHMP3, HSP90AA1, CMIP, CYP4F3, HLX, SLC25A3, MT-CO2, CFL1, RPS25, ANP32B, RGL4, CELF2, H4C3, ANXA3, ALDH3B1, CFP, H1-10, EIF5, PYCARD, SERP1, ZNF207, MYL12A, PNISR, RPL11, MYO1F, EIF3K, SEC11A, COX7B, GSTO1, TFF3, KLF2, B4GALT5, ATP6V0E1, HMGB1, MZT2B, BPI, UBE2L3, SORL1, FAM107B, IFITM2, COX6B1, CHI3L1, LYST, SON, RBMS1, ABHD5, RTN3, TYROBP, TPM1, GNB1, CRISP3, PGLS, NSA2, MT-ATP6, EML4, SF1, ATP5MF, RPL27A, TAF7, ATP5MC2, LIMS1, IQGAP1, EEF1B2, RBM3, UBC, RNF149, GNB2, GAPDH, LBR, STAT3, CLC, CLEC4E, ARHGDIB, HNRNPU, RPL19, MT-ND3, PPP1R12A, CAPG, APAF1, RHOA, FAM217B, CDKN2D, ORAI2, MT-ND1, TMEM123, SQOR, PLEKHA2, SPTLC2, YY1, GNAQ, ATP5MJ, SYNE2, NKTR, METTL9, ITGB2, CHMP2A, VPS35, RGCC, SH3BGRL3, ARFGEF1, NACA, RPL27, RPLP2, C3AR1, MRPL51, ARPC4, FKBP1A, RAP1B, SF3B1, CEP350, CLEC4D, SLC16A3, SCAF11, G6PD, WDR1, PTK2B, BBLN, YME1L1, MMP8, MYH9, CCPG1, ABCA13, EIF4B, GMFG, VPS28, ADSS2, RPSA, SRSF3, OAZ1, SPN, WAC, CHD2, TBCA, SAT1, CMTM6, ASAH1, KLF5, ATOX1, MPC2, MT-CYB, RPS27A, STXBP2, HMGN1, PSMB3, ERP29, FAU, RHOG, S100A9, MSN, CYBA, RBM25, RGS19, TSC22D3, RSRP1, DUSP6, RPS27, S100A11, AGTRAP, PKM, RPS15, PLCG2, CD63, RIOK3, RPL38, EMP3, FTH1, ACAP1, RPL36A, RSRC2, FCER1G, IRS2, ARPC5, STK4, HSBP1, PTPRJ, UQCRH, RNF145, PAK2, CAP1, RPL6, SRSF2, HMGN2, ATP5F1E, SKP1, BAZ1A, ARG1, RPL35A, FLOT2, SRP14, NAMPT, MTPN, LST1, HNRNPK, FES, HINT1, KBTBD7, FGR, SPG21, RPS8, AGTPBP1, TMBIM4, CAPZB, COX7C, COX17, TPP1, SERPINB1, LPCAT2, SKAP2, C11orf58, DBNL, CPNE3, HCST, PGLYRP1, EDF1, GYG1, DUSP1, CDC42SE2, JAK1, LCN2, N4BP2L2, MACROH2A1, VSIR, MT-ND5, RPS11, S100A8, EMB, VCL, HSD17B12, C1orf162, YWHAH, MGAT4A, EEF1D, HNRNPA2B1, DDX17, GADD45A, ATP6V1G1, CEBPD, PIP4P2, CPEB4, SLC38A2, DHRS7, JUNB, NDUFB9, MCEMP1, ANP32A, CAPZA1, LGALS3, CHIT1, SH3BGRL, CYBB, MICOS10, RPS9, TPT1, SH3KBP1, RPS19, PHACTR2, GGNBP2, RAC2, VAPA, BLTP1, RPL22, MYADM, MBOAT2, CCDC125, KIF5B, REEP5, WSB1, TRA2A, COX6C, LTF, GLRX, SRGN, YWHAZ, ZFAND5, CTSS, RPL18, IRAK3, RPL10, ITGAM, TMSB10, PNN, FBXL5, PJA2, CCNDBP1, CKLF, TNRC6B, PCMT1, DAZAP2, ENO1, ATP6V0B, PAPOLA, DDX3X, ELOVL5, UGP2, HSPA1A, CD93, HNRNPH1, MTDH, SERPINB10, ANXA4, MARCKS, MNDA, MEGF9, RAB27A, ATP5MK, KBTBD6, OST4, TMOD3, CDA, TMA7, SEC63, MAPK14, CLEC12A, CD177, FBXO9, ARL6IP5, PPP1R18, KLF13, BAZ2B, BIN2, AP3S1, RPS3A, PDXK, COX4I1, PPP2R5C, PCBP2, ENPP4, FTL, NEDD8, EIF4G2, PLP2, SYNE1, RPS14, MT-ATP8, KLF6, WTAP, RPS2, TXNIP, STMP1, FCN1, RAB31, RAB21, GCA, BNIP3L, AP1S2, PLBD1, HLA-B, ADD3, PRKAR1A, WASF2, EEF1A1, CAMP, TPM3, ACAP2, RPS10, PRDX5, HP1BP3, TGFB1, CORO1A, CHCHD2, CALM2, RPS16, RPL10A, BNIP2, ANAPC16, ITM2B, RPL5, OLR1, HIPK1, PAG1, ANXA1, SORT1, PFN1, EDEM3, HERPUD1, RNASE2, BASP1, ANXA11, RPL7A, MXD1, PDZD8, RPL13A, P2RY13, HNRNPC, CEACAM8, JUND, PABPC1, NKG7, INHBA, FMNL1, COX7A2L, RPS18, CCDC85B, SEC62, B2M, RPL39, RPS26, SPI1, RPL34, NOP10, LAMTOR4, RPL41, SDCBP, PRMT2, PSAP, TRIB1, CCNI, SFPQ, CD46, RPL35, HNRNPDL, SRSF9, RPS12, HNRNPD, LDHA, RETN, ARL6IP4, CD24, PSMA7, RAB11FIP1, SEC61B, VIM, COX5B, SEC61G, XRCC5, ATP5MG, ZNF394, COMMD6, PRR13, S100A12, RPL24, CCND3, FLNA, TKT, PGK1, COX6A1, ACTB, PPM1B, BZW1, UBB, HIF1A, MYL12B, HMGB2, ROCK1, RTN4, GPI, TAX1BP1, SERF2, MOB1A, CSTA, PPP1CA, LPGAT1, GABARAP, POLR2L, WNK1, RPS3, OSTF1, MSRB1, SLPI, HM13, ENY2, SCPEP1, UGCG, SNX3, FYB1, RPL8, RPL17, MYL6, RBX1, CDC42, CITED4, ZBTB7A, AGFG1, GSN, DDX5, PADI4, CEACAM21, SVIP, CKAP4, SRSF5, RPL23, HNRNPA3, GDI2, ATP2A3, LASP1, TMSB4X, RPL18A, SCAND1, MMP9, PET100, LTA4H, RSL24D1, RPL32, PYGL, CLINT1, FOLR3, CCNL1, RFLNB, RPS20, LYPLA1, RBM5, TMEM258, RPLP1, KLF7, MIDN, PTPN6, CLK1, ADAR, GABARAPL2, BTG1, ACTR2, LAPTM5, PLSCR1, UBA52, ARPC1B, TMBIM6, RPL7, SUB1, ACTG1, HLA-C, CSF3R, CAST, RBM8A, HLA-E, NCF2, PNRC1, SCP2, CYRIB, PTPRE, CSGALNACT2, UBE2D3, EIF1B, CNPY3, RPL37A, RSBN1, TALDO1, PRAM1, CERT1, LAMTOR5, ATP11B, EFHD2, H2AZ2, BST1, S100P, CLIC1, CSDE1, ATP8B4, LAMP1, LAMTOR1, RPS13, TESC, RPL23A, CD164, MT-ND4L, TRAPPC1, PFKFB2, LAMP2, CALM1, MAPK1, MED13L, RPL21, UQCR11, S100A6, SLA, PTX3, ICAM3, VSTM1, MORF4L1, CNN2, IL2RG, TRA2B, PTPRC, C6orf62, CIRBP, RPS21, TGOLN2, OSBPL8, PGD, TRIR, RPL36AL, OGFRL1, RPS17, GNG5, MS4A3, HCLS1, MAP3K8, RBM39, HP, HBB, SAMSN1, HLA-A, RPL12, COTL1, IRF1, RPLP0, SMAP2, NDUFA1, TMEM154, RPL13, STOM, LCP1, GTF2I, TPI1, LCOR, ACTN1, H3-3A, PTMA, COX7A2, FOS, GNAS, ORM1, EIF3E, IER2, BCLAF1, MCL1, AIF1, RPS4X, RPS6, RPS23, RBPJ, CD302, STK17B, RPS29, NCF1, SERPINA1, CFLAR, AZIN1, RPL36, SNX10, VAMP2, AZI2, ALOX5AP, RPS24, YWHAB, WDR83OS, S100A4, IVNS1ABP, RPL28, YBX1, RPS15A, YPEL5, FAR2, CAT, RPL26, NCF4, TLE4, ZFP36L2, ATP6AP2, TNFAIP8, CXCR4, H3-3B, UQCR10, PLAC8, HNRNPL, PGAM1, SUMO2, ERO1A, PPP1R15A, EEF2, FOSB, RPL29, NDUFA11, PPP3CA, ARHGDIA
Column: EMS152526-supplement-Supplementary_Tables.xlsx-Table_S33-Unnamed_16
Caption: of PB or BM samples from control subjects and age-matched individuals undergoing G-CSF treatment (**Supplementary Tables 1-6**)

Paper: PMC7615267 (part 3 of 7)
